Gene lists read by software from the paper's tables and supplementary files (Rummagene). Names were converted to human gene symbols, whatever the organism studied; row order is not kept.

Genes (310): CHMP5, ZNF107, ZNF101, IL15, TRIM6-TRIM34, ISG15, RFX5, ABCC1, CENATAC, CASP10, CXCL11, LRRC37A2, RTP4, ABCC5, SP140L, TAP2, ZSCAN23, RNF114, RICTOR, SP110, PTN, ZCCHC2, LGI4, ERAP2, TRAF2, RIGI, ERV3-1, APOL6, PSME1, FGFR1OP2, SPATA13, TLR3, TNFSF13B, NDUFA6, SLITRK6, UNC93B1, PARP9, CLK1, HELZ2, PLAAT4, BATF2, MOV10, RBM7, PLSCR1, OAS3, ZC3HAV1, CNDP2, SPATS2L, ZNF546, TTC38, SAMD9, MAST3, ZNF431, STAB1, RSAD2, GPC6, SCLT1, DHX58, CMPK2, NRIP3, IFIT2, PARP16, BUD31, AGRN, BTC, TMEM171, PLSCR2, GDPGP1, IFIH1, CCDC144A, FBXO6, CD274, SERPING1, PSAT1, KIF27, C1S, IFI44L, SAMD9L, MLKL, TRIM22, BLID, SLC25A28, GSTZ1, NMI, HFE, GABRA4, TMEM62, PRKD2, PABIR3, APOL2, LAP3, TRIM25, OR56B1, TDRD7, CASP1, ETV7, DDX60L, LY6E, MX2, C1R, PNPT1, GBP2, SP100, NUP205, CPEB3, EPSTI1, CD68, ZFP14, GBP1, TRIM21, SLC15A3, LRRC37B, CXCL16, FAM228B, THAP6, HERC6, IFI6, IFI44, OASL, MTX3, EPB41, MCOLN3, RASGEF1B, PARP4, TACR1, TRIM69, CXCL9, HERC5, PRPF19, VN1R4, GNB4, YEATS2, DDX60, LIPA, IFI35, IFI27, CNP, IFIT3, RAB37, LIPC, DDIT3, ACKR4, SPMAP2L, IFITM1, ZNF35, EIF2AK2, PSME2, SLC16A4, XAF1, PARP14, FUBP1, RBCK1, PPL, MX1, CCL8, SHFL, CHKB, ACTRT1, NLRC5, IRF7, TRANK1, BTN3A3, P2RX7, TXNIP, GBP4, GRIP2, DOCK9, IFIT5, GMPR, MFSD12, CARD16, SLC1A4, PSMB9, SCARB2, REM1, MVB12A, DGKB, PDCD1LG2, MRM2, TENT5A, ZNF564, RIT2, WARS1, CYB5A, RBM20, ADARB1, PLA2G4A, IFI16, DDC, C19orf12, IKZF2, MASTL, S100G, IGF2BP3, AGMAT, H4C15, ARAP2, OAS1, CTSS, RASA2, OR5AN1, ALDH1L2, BST2, TRIM38, UBE2L6, ANKFY1, ODAD4, C21orf91, IDNK, DTX3L, EPHA7, IRF1, TMEM140, IFIT1, CDC42BPG, ASPA, BTN3A2, LYSMD1, FTSJ3, APOL3, HDX, PHF11, KBTBD3, PSMB8, PABIR2, TEX12, GLIPR2, NCOA7, AMPH, KRT19, CFB, CCL2, ANKMY2, IRF9, CDKL1, IL18BP, TLR1, ZNFX1, SAMHD1, USP29, ZFYVE21, BTN2A1, ADAR, ZNF396, STX17, IL12RB1, OGFR, BLZF1, UCHL3, REC8, TMEM116, RNF213, MYD88, MCTP1, PARP12, ANGPTL1, C4orf33, CASP8, APOL1, SLC25A37, AGBL2, ARL9, UBA7, MRPL58, AZIN2, TNFSF10, TSLIG3B, CXCL10, PTPN2, TRIM14, SLC2A12, MB21D2, MCUB, TRAPPC4, GBP6, MSH5, BCLAF3, PRRG4, ATP8B1, HLA-E, TAP1, USP18, DSP, TRIM5, SMCHD1, RLIM, RNF19B, ZNF502, TRIM34, CNOT10, LDB2, GBP3, SLC25A26, PCGF5, RAB24, SLC38A9, STAT2, DEPDC5, APOBEC3G, GUCY1B1, CATSPERG, TYMP, OAS2, CMTR1, CCRL2, VCAM1, SPG11, PPM1K, STAT1, ACSL5
Column: 41398_2022_1832_MOESM2_ESM.doc-0-Gene_Symbol
Caption: Among the unions of 3700 genes, 406 were downregulated by both miR-140-3p and miR-1**2**  Supplementary Table 2

Paper: PMC8858317
